Paper: PMC7917101
Source: Rummagene, which extracts columns of genes from supplementary tables. Genes are given as human symbols even where the study used another organism, and not in the table's order.

Column: 41438_2021_477_MOESM7_ESM.xlsx-Table_S7-Table_S7_Metabolic_pathways_identified_by_genes_associated_with_the_tea_flavor-related_metabolites_via_KEGG_analysis
Caption: S6 were involved in 70 Kyoto Encyclopedia of Genes and Genomes (KEGG) pathways (Table **S7**)  Table S7
Genes (5): CTSG, GC, GCG, KAT2B, QPCT
